Gene lists read by software from the paper's tables and supplementary files (Rummagene). Names were converted to human gene symbols, whatever the organism studied; row order is not kept.

Genes (10): ATP5PF, F10, F11, F12, F2, F3, F5, F7, F8, F9
Column: ijms-21-00873.nxml--Formula
Caption: Table 1 lists the three independent microparticle preparation variables, each evaluated at three levels. **Table 2**  Microparticle formula, coded level, and mangostin cumulative release at 10 hexpt.F10F3F4F12F7F5F6F15F13F14F11F8F1F9F2

Paper: PMC7037058
